Paper: PMC3742824
Gene lists read by software from the paper's tables and supplementary files (Rummagene). Names were converted to human gene symbols, whatever the organism studied; row order is not kept.

Column: ol-06-01-0091.pdf-0-Unnamed_0; ol-06-01-0091.nxml--Gene
Caption: primers of D6 and other relevant molecules used in this study are listed in **Table I**  Primers for RT-PCR and annealing temperatures for individual genesD6GAPDHCCL2CCL4CCL5EGFbFGFTGF-βEGFR
Genes (7): ACKR2, CCL2, CCL4, CCL5, EGF, EGFR, GAPDH
